Paper: PMC12665118
Source: Rummagene, which extracts columns of genes from supplementary tables. Genes are given as human symbols even where the study used another organism, and not in the table's order.

Column: CNR2-8-e70412.nxml-TABLE_1-Markers
Genes (8): CD4, PECAM1, CD8A, ALK, TNFRSF8, CD68, CD7, CD34
